Source: Rummagene, which extracts columns of genes from supplementary tables. Genes are given as human symbols even where the study used another organism, and not in the table's order.

Genes (146): ABCC3, ACTB, ADNP2, ANK2, APC2, APOA1, APOB, APOC1, APOC2, APOC3, APOC4, APOE, ASH1L, ASXL1, ASXL3, ATN1, ATRN, BRCA2, BTBD7, C1QA, C1QB, C1QC, C1S, C4BPA, CCDC88A, CD5L, CD93, CENPE, CGB1, CHD7, CIROP, CMYA5, CSMD1, CUX1, DCAF1, DDR1, DIDO1, DOCK8, DOT1L, DPH1, ELN, EPPK1, FAT1, FCGBP, FLNB, FN1, FOXK1, FREM1, FREM2, GBF1, GDPD4, GNL3, GPR37, GUF1, HBB, HBG2, HCFC1, HKDC1, HMCN1, HMCN2, ICE1, IGF1R, IGL, IGLL5, IQCN, JCHAIN, KMT2A, KMT2C, KMT2D, LAMP1, LEPR, LMTK2, LPA, LRP1, LRP5, LTBP3, MAMDC4, MAP1B, MAST2, MCM9, MDN1, MEGF8, MIB2, MMP25, MN1, MRS2, MTMR1, MUC12, MXRA5, MYEOV, MYO15A, MYO9B, N4BP3, NCOA6, NDST2, NHS, NOS3, NPHS1, NPW, NUP50, OBSCN, OBSL1, OTOF, OVCH1, PDIA3, PDZD2, PIN4, PKD1, PLCL2, PRKDC, PTPRD, RET, ROBO1, SAA4, SACS, SALL1, SALL4, SCN2A, SDK2, SELENOT, SEMG2, SHBG, SIK3, SKOR2, SLC49A4, SMG1, SON, SPEN, SRCAP, STAG3, SYNE2, TAF4, TAGAP, TDRD9, TEX2, TFRC, TGFB1, TNIP1, TRRAP, TWNK, UBR4, UCN3, VWF, WNK1, WWC3, XIRP2
Column: mmc3.xlsx-USEC_protein_rank-entry

Paper: PMC11388600
